Paper: PMC9600401
Gene lists read by software from the paper's tables and supplementary files (Rummagene). Names were converted to human gene symbols, whatever the organism studied; row order is not kept.

Column: cells-11-03324.nxml--Gene
Caption: cytokines, IL-1α (FDR < 0.001) and IL-8, also known as CXCL8 (FDR = 0.011) (**Table 1**)  GSEA identifies differently expressed SASP genes of late MSCsCDKN2CH2BC4H2BC5H2AC6IL1AH2AZ1H2BC12H3-3BH2BC21H4C8MAPK3CXCL8H3C4JUNCDKN2AH2BC8
Genes (16): IL1A H2AC6 JUN H2AZ1 H4C8 H2BC21 H2BC4 H3C4 H2BC12 H3-3B CDKN2A H2BC5 CDKN2C MAPK3 H2BC8 CXCL8
